Paper: PMC13450804
Gene lists read by software from the paper's tables and supplementary files (Rummagene). Names were converted to human gene symbols, whatever the organism studied; row order is not kept.

Column: v1.xml-Table_2-Gene
Genes (5): KDM5B, LMNA, MYBPC3, PKP2, TTN
